Paper: PMC7016872
Source: Rummagene, which extracts columns of genes from supplementary tables. Genes are given as human symbols even where the study used another organism, and not in the table's order.

Column: cells-09-00029.nxml--Target_Gene_s
Caption: the expression of miR-204-5p, which was identified to target TGF-β receptor 2 (TGFBR2) [154] (**Table 5**)  EMT-associated miRNAs and their effects on the susceptibility of cancer cells to anti-cancer treatmentsMETDEDDPRKCEZEB1ZEB1, ZEB2SRCTGFBR2, ZEB1SNAI1ITGB3VIM, HMGA2ZEB1, CDH2, VIMSMAD2, SMAD4
Genes (7): DEDD, SNAI1, MET, PRKCE, SRC, ZEB1, ITGB3
